Paper: PMC8813268
Source: Rummagene, which extracts columns of genes from supplementary tables. Genes are given as human symbols even where the study used another organism, and not in the table's order.

Column: DM2022-7765353.nxml--Gene_name
Genes (5): SOD1, SOD2, BCL2, GAPDH, IL1B
